Gene lists read by software from the paper's tables and supplementary files (Rummagene). Names were converted to human gene symbols, whatever the organism studied; row order is not kept.

Genes (10): ASXL2, BCLAF1, CD274, DDR2, FANCC, KIT, MGA, NOTCH2, TP63, TSC2
Column: v1.xml-TABLE_1-Gene

Paper: PMC13551207
